Gene lists read by software from the paper's tables and supplementary files (Rummagene). Names were converted to human gene symbols, whatever the organism studied; row order is not kept.

Genes (5): CYP1A2 CYP2C19 CYP2D6 CYP2E1 CYP3A4
Column: 12672_2022_Article_605.nxml--CYP_enzyme
Caption: has been seen that it inhibits cytochrome enzymes, including CYP1A1,1B1, 2C19, 2D6, 2C9, and 3A**4**  An overview of studies conducted to study the action of QR on CYP enzymesCYP2E1CYP3A4CYP2D6CYP1A2CYP2C9

Genes (5): CYP1A2 CYP2C9 CYP2D6 CYP2E1 CYP3A4
Column: 12672_2022_Article_605.nxml--Name_of_target_enzyme

Paper: PMC9792636
